Gene lists read by software from the paper's tables and supplementary files (Rummagene). Names were converted to human gene symbols, whatever the organism studied; row order is not kept.

Genes (2298): AAAS AACS AAGAB AAMP AAR2 ABCB7 ABCB8 ABCD3 ABCE1 ABCF1 ABCF2 ABCF3 ABHD6 ABI1 ABI3 ABL2 ABR ABT1 ACAD8 ACAD9 ACADM ACADS ACAP1 ACAP2 ACBD5 ACLY ACOT8 ACOT9 ACOX1 ACOX3 ACSF2 ACSF3 ACSL1 ACSL3 ACSL4 ACSL5 ACTB ACTL8 ACTN4 ACYP1 ADA ADA2 ADK ADNP ADPGK ADRM1 AEBP2 AFF4 AGAP2 AGAP3 AGFG1 AGK AGO2 AGO3 AHSA1 AICDA AIFM1 AIM2 AIMP1 AIMP2 AIP AKAP1 AKAP8 AKT2 ALDH2 ALDOA ALDOC ALG1 ALG13 ALG2 ALG5 ALG9 AMFR AMPD2 ANLN ANXA4 ANXA5 ANXA6 ANXA7 AP1B1 AP1G1 AP1G2 AP1M1 AP1S1 AP1S2 AP2A1 AP2A2 AP2B1 AP2M1 AP2S1 AP3B1 AP3D1 AP3M1 AP3S1 AP4M1 APEX1 API5 APMAP APOL2 APOL3 APOM APTX AQR ARAF ARAP1 ARF4 ARF5 ARF6 ARID2 ARL1 ARL2 ARL3 ARL8A ARL8B ARMC1 ARMC6 ARMC8 ARPC2 ARPC3 ARPC4 ARPC5 ARRB2 ARSB ASAH1 ASCC1 ASCC2 ASCC3 ASF1A ASF1B ASH2L ASNS ATAD1 ATAD2 ATF7 ATG12 ATG13 ATG2A ATG3 ATG4B ATG5 ATG7 ATM ATOX1 ATR ATRX AUP1 AURKA AURKB AVEN AVL9 BAD BAG2 BAG5 BAG6 BARD1 BASP1 BAX BAZ1A BAZ1B BAZ2A BBX BCAT1 BCAT2 BCCIP BCL10 BCL6 BCL7A BDH2 BECN1 BEND3 BET1 BICD2 BID BIN3 BIRC3 BIRC5 BIRC6 BLK BLM BLMH BLNK BLVRB BMP2K BMS1 BPHL BPNT1 BPTF BRAP BRAT1 BRCC3 BRD2 BRD4 BRD7 BRD8 BRK1 BROX BSDC1 BST2 BTAF1 BTF3 BTK BUB1 BUB1B BUB3 BUD13 BUD23 BUD31 BZW1 BZW2 C1D C1QBP C2CD5 CAAP1 CAB39 CALR CALU CAMLG CAND1 CAP1 CAPG CAPZB CARF CARM1 CASC3 CASP1 CASP3 CASP7 CASP8 CASP9 CBL CBR4 CBX1 CBX3 CBX5 CBX8 CCAR1 CCAR2 CCDC6 CCNA2 CCNB1 CCNB2 CCNH CCNK CCNL2 CCNT1 CCS CD151 CD180 CD19 CD22 CD27 CD2AP CD320 CD37 CD38 CD47 CD48 CD53 CD59 CD70 CD79A CD79B CD81 CD83 CD86 CD99 CDC16 CDC20 CDC23 CDC26 CDC27 CDC37 CDC42 CDC5L CDC73 CDCA3 CDCA5 CDCA7 CDIPT CDK1 CDK12 CDK13 CDK2 CDK4 CDK5 CDK6 CDK7 CDK9 CDV3 CEBPZ CELF1 CENPB CENPC CENPF CENPH CENPN CENPV CENPX CEP41 CEP55 CEP76 CEP85 CEP97 CEPT1 CERS2 CERS4 CETN3 CFDP1 CHD1 CHD1L CHD2 CHD3 CHD4 CHD7 CHD8 CHERP CHID1 CHMP3 CHMP5 CHMP6 CHMP7 CHTOP CIAO1 CIP2A CIRBP CISD1 CISD2 CKAP2 CKAP4 CKAP5 CKS2 CLCN3 CLCN7 CLIC1 CLIC4 CLIP1 CLK3 CLN6 CLP1 CLPB CLPP CLPX CLSPN CLU CMC1 CMC2 CMTR1 CNBP CNDP2 CNN2 CNOT1 CNOT2 CNOT3 CNOT4 CNOT7 CNOT9 CNPY2 CNPY3 COA3 COA4 COA6 COA7 COASY COG1 COG2 COG3 COG4 COG5 COG6 COG7 COG8 COIL COMT COPA COPB2 COPE COPG1 COPG2 COPZ1 COQ5 COQ6 COQ7 COQ8A COQ9 CORO7 COTL1 COX17 COX18 COX19 COX20 COX5A COX5B COX6C COX7C CPNE1 CPNE3 CPSF1 CPSF2 CPSF3 CPSF4 CPSF6 CPSF7 CPT2 CR2 CREB1 CREG1 CRIP1 CRK CRKL CRLF3 CRTC1 CRTC2 CSDE1 CSK CSRP1 CSTF1 CSTF2 CSTF3 CTBP1 CTCF CTDP1 CTR9 CTU1 CTU2 CUL1 CUL2 CUL3 CUL4A CUL4B CUL5 CUTA CUTC CUX1 CWC15 CWC22 CWC27 CXCR4 CXXC1 CYB5B CYBC1 CYLD CZIB DAAM1 DAD1 DAPP1 DAXX DBNL DBR1 DCAF1 DCAF7 DCAF8 DCAKD DCK DCP1B DCP2 DCPH1 DCPS DCTD DCTN1 DCTN2 DCTN3 DCTN4 DCTN5 DCTN6 DCXR DDA1 DDB1 DDB2 DDI2 DDX1 DDX10 DDX17 DDX18 DDX20 DDX21 DDX23 DDX24 DDX27 DDX28 DDX31 DDX3X DDX3Y DDX41 DDX42 DDX46 DDX47 DDX49 DDX5 DDX50 DDX51 DDX54 DDX55 DDX56 DDX6 DECR2 DEGS1 DEK DENR DERL1 DESI1 DFFA DGKA DGKZ DGUOK DHCR7 DHRS1 DHRS7 DHX15 DHX16 DHX29 DHX30 DHX33 DHX36 DHX37 DHX57 DHX8 DHX9 DIDO1 DIP2B DKC1 DLG1 DMAC1 DMAC2 DMAP1 DNM1L DNMBP DNMT1 DNPEP DNPH1 DOCK2 DOCK7 DOCK8 DOHH DOK3 DPCD DPH2 DPH5 DPM1 DPM3 DPP3 DPP9 DPY30 DRG1 DRG2 DSN1 DTD1 DTX1 DTX3L DUS1L DUS3L DUT DVL2 E2F4 E2F5 EBP ECE1 ECH1 ECI1 ECI2 ECSIT ECT2 EDC3 EDC4 EDEM3 EDF1 EEA1 EED EFHD2 EFL1 EGLN1 EHBP1 EHD1 EHD3 EHD4 EHMT1 EHMT2 EI24 EIF1 EIF2A EIF2D EIF3A EIF3B EIF3C EIF3D EIF3E EIF3F EIF3G EIF3H EIF3I EIF3J EIF3K EIF3L EIF3M EIPR1 ELF1 ELF2 ELL ELMO1 ELMO2 ELOB ELOC ELOF1 ELP1 ELP2 ELP3 ELP4 EMC1 EMC10 EMC2 EMC3 EMC4 EMC7 EMC8 EMD EMSY ENSA ENY2 EP300 EP400 EPN1 EPS15 ERAL1 ERAP1 ERCC3 ERH ERI1 ERI3 ERMP1 ERO1A ERP29 ERP44 ESF1 ESS2 ESYT1 ESYT2 ETFA ETFB ETHE1 ETV6 EVI2B EVL EXOC1 EXOC2 EXOC3 EXOC4 EXOC5 EXOC6 EXOC7 EXOC8 EYA3 EZH2 FABP5 FADD FAF1 FAF2 FAHD1 FAM3C FANCI FAS FCER2 FCF1 FCHO1 FCRLA FDX2 FEN1 FER FGD3 FGR FHOD1 FIBP FIS1 FKBP2 FKBP3 FKBP4 FKBP5 FKBP8 FLI1 FLII FLNA FLNB FLOT1 FLOT2 FMC1 FMNL1 FMR1 FNBP1 FNBP4 FNTA FOCAD FOXK1 FOXK2 FOXO1 FOXP1 FRG1 FRYL FSIP2 FTO FUBP1 FUBP3 FUS FUT8 FXR1 FXR2 FYCO1 G3BP1 G3BP2 G6PC3 G6PD GABPA GAK GALE GALK1 GAMT GANAB GAR1 GATB GATC GBF1 GBP1 GCC2 GCDH GCN1 GCSAM GCSH GDAP1 GDE1 GET4 GFPT1 GGA1 GGA2 GGCT GGH GHDC GHITM GID8 GIT1 GIT2 GLE1 GLMN GLOD4 GLRX2 GLRX3 GLRX5 GLTP GLYR1 GMDS GMEB1 GMEB2 GMFB GMFG GMIP GMPPA GMPR2 GNAI2 GNAI3 GNB1L GNL1 GNL3 GNL3L GNPAT GNS GON7 GOPC GOSR1 GOSR2 GPD1L GPKOW GPN1 GPS2 GPSM3 GPT GRAP GRB2 GRHPR GRK6 GRN GRSF1 GRWD1 GSDMD GSK3A GSK3B GSTK1 GSTO1 GTSE1 GUF1 GYS1 H2AX HACD2 HACD3 HACL1 HACL2 HAT1 HAUS1 HAUS4 HAUS5 HAUS6 HAUS7 HAUS8 HAX1 HBS1L HCFC1 HCLS1 HDAC1 HDAC2 HDAC3 HDAC6 HDAC7 HDDC2 HDGF HDHD2 HDHD3 HDHD5 HELLS HELZ2 HERC1 HERC2 HERC4 HEXA HEXB HGH1 HGS HIBCH HINT1 HINT2 HINT3 HIP1R HIRA HJURP HLTF HM13 HMCES HMGA1 HMGB1 HMGB2 HMGB3 HMGCL HMGN1 HMGN2 HMGN4 HMMR HMOX2 HOOK3 HPS6 HSBP1 HSDL1 HSDL2 HSF1 HSH2D HTRA2 HUWE1 HVCN1 HYOU1 HYPK ICAM1 ICAM3 ICMT ID3 IDE IDH3A IDH3B IDH3G IDI1 IFIH1 IFIT1 IFIT2 IFIT3 IFRD1 IFRD2 IFT25 IFT27 IGBP1 IKZF1 IKZF3 IL16 ILF2 ILF3 ILK ILKAP ILRUN IMP3 IMP4 IMPA1 INF2 ING5 INO80 IPO11 IPO4 IPO5 IPO7 IPO8 IPO9 IREB2 IRF2 IRF3 IRF7 IRF8 IRF9 IRGQ ISCA1 ISCA2 ISCU ISG15 ISG20 ISOC1 ISOC2 IST1 ISY1 ITCH ITFG2 ITPA ITPR1 ITPR3 ITSN1 ITSN2 IVD IWS1 JAGN1 JAK1 JMJD6 JUNB KAT5 KAT7 KAT8 KCMF1 KCTD5 KDM1A KDM1B KDM2A KDM2B KDM3A KDM3B KDM4A KDM4B KDM5A KDSR KEAP1 KHDC4 KIF11 KIF15 KIF22 KIF23 KIF2A KIF2C KIF3A KIF3B KIF4A KIFC1 KLC1 KLC2 KLC4 KLF13 KLF16 KLHL7 KMO KMT2A KNOP1 KNTC1 KRI1 KRR1 KTI12 KTN1 LAGE3 LAMA5 LAMP1 LAMP2 LARP1 LARP4 LARP7 LAS1L LASP1 LBR LCK LCMT1 LDAH LDHA LDHB LDLR LEMD2 LENG8 LEO1 LETM1 LGMN LHPP LIMD2 LIMS1 LIN54 LIN7C LIPT2 LLPH LMAN1 LMAN2 LMNB1 LMNB2 LPP LPXN LRBA LRCH1 LRCH3 LRCH4 LRRK1 LRWD1 LSG1 LSM12 LSM2 LSM3 LSM4 LSM5 LSM6 LSM7 LSM8 LSP1 LSR LTV1 LUC7L LUZP1 LY75 LYAR LYN LYRM2 LYRM4 LYRM7 MACC1 MACF1 MAEA MAGT1 MAIP1 MAK16 MALT1 MANF MAP1S MAP4 MAPK3 MARF1 MARK2 MARK3 MAT2B MATR3 MAVS MAX MAZ MBD1 MBD2 MBD3 MBD4 MBNL1 MCAT MCEE MCFD2 MCL1 MCM2 MCM3 MCM4 MCM5 MCM6 MCM7 MCMBP MCTS1 MCU MCUR1 MDC1 MDN1 MEA1 MECP2 MECR MED1 MED10 MED11 MED12 MED14 MED15 MED16 MED17 MED18 MED19 MED20 MED21 MED22 MED23 MED24 MED25 MED26 MED27 MED28 MED29 MED30 MED31 MED4 MED6 MED8 MED9 MEF2B MEF2C MEF2D MELK MEMO1 MEN1 MEPCE MESD MFAP1 MFF MFN1 MFN2 MGAT2 MGME1 MGMT MIA2 MIB1 MICU1 MICU3 MIF MIPEP MKRN2 MLEC MLF2 MLH1 MMAA MMAB MMGT1 MMS19 MND1 MOB1A MOB1B MOB3A MOCS3 MOGS MORC3 MOV10 MPC1 MPC2 MPI MPV17 MPZL1 MRE11 MRGBP MRM2 MRM3 MSH2 MSH3 MSH6 MSTO1 MT1X MTA1 MTA2 MTA3 MTAP MTCH1 MTCH2 MTFP1 MTFR1 MTFR2 MTG1 MTHFS MTMR1 MTMR2 MTMR9 MTO1 MTOR MTPN MTREX MTRR MTUS2 MTX1 MTX2 MVP MX2 MYC MYCBP MYD88 MYDGF MYEF2 MYG1 MYH10 MYH9 MYL6 MYL6B MYO1C MYO1D MYO1E MYO1G MYO5A MYO9B MZB1 N4BP1 NAA10 NAA15 NAA16 NAA20 NAA25 NAA35 NAA40 NAA50 NACC1 NADK NAF1 NAGK NAMPT NASP NAT10 NAT14 NBAS NBN NCBP1 NCBP2 NCBP3 NCDN NCEH1 NCF1 NCLN NCOA2 NCOA3 NCOA5 NCOR1 NCOR2 NDC1 NDC80 NDE1 NDRG3 NEDD1 NEDD8 NEK7 NEK9 NELFA NELFB NELFE NEMF NEMP1 NFKB1 NFKB2 NFRKB NFS1 NFXL1 NFYA NFYB NFYC NGDN NGLY1 NHP2 NIN NIP7 NIPBL NISCH NIT1 NIT2 NKAP NKRF NKTR NLE1 NLRX1 NMD3 NMI NMT1 NOA1 NOB1 NOC2L NOC3L NOC4L NOL10 NOL11 NOL6 NOL7 NOL8 NOL9 NOLC1 NOM1 NOMO1 NOMO2 NONO NOP10 NOP14 NOP16 NOP2 NOP53 NOP56 NOP58 NOP9 NOSIP NPC2 NPM3 NPTN NQO2 NRDC NRF1 NSA2 NSD2 NSDHL NSF NSRP1 NSUN2 NSUN4 NSUN5 NSUN6 NT5C NTPCR NUB1 NUBP1 NUBP2 NUBPL NUCB1 NUCB2 NUDC NUDT5 NUDT8 NUDT9 NUF2 NUMA1 NUMB NUP35 NUP37 NUP42 NUP43 NUP50 NUP54 NUP58 NUP62 NUP85 NUP88 NUP93 NUP98 NVL NXF1 NXT1 OARD1 OAS1 OAS2 OAT ODR4 OGA OGFR OLA1 OPA1 OPA3 ORAI2 ORC1 ORC2 ORC3 ORC4 ORC5 ORC6 OS9 OSGEP OSTC OSTF1 OTUB1 OXA1L OXR1 OXSR1 P2RY8 P3H1 P4HA1 PA2G4 PAAF1 PACS1 PAF1 PAIP1 PAIP2 PAK2 PALLD PAN2 PAN3 PANK4 PARK7 PARN PARP1 PARP2 PARP9 PARVB PATL1 PATZ1 PAWR PAX5 PAXX PBDC1 PBX2 PCBP1 PCBP2 PCCB PCF11 PCID2 PCM1 PCNA PCNP PCNT PDCD4 PDCD5 PDCD6 PDCL3 PDE12 PDIA3 PDIA4 PDIA5 PDIA6 PDK1 PDK3 PDP1 PDPK1 PDPR PDRG1 PDS5A PDS5B PDXK PEA15 PEBP1 PEF1 PEG10 PELO PELP1 PEPD PEX14 PEX16 PEX19 PEX3 PEX5 PGAM1 PGAM5 PGK1 PGM1 PGM2 PGP PHAX PHB2 PHC2 PHF10 PHF14 PHF23 PHF3 PHF5A PHF6 PHIP PHKG2 PHRF1 PI4KA PI4KB PIAS1 PIGU PIN1 PINX1 PKN1 PLCG1 PLCG2 PLD4 PLEC PLEK PLIN2 PLIN3 PLK1 PLOD1 PLP2 PLRG1 PMF1 PML PMM2 PMS2 PMVK PNISR PNKD PNKP PNO1 PNPO PNPT1 PODXL POGZ POMP POP1 POP7 PPARD PPCS PPIA PPIB PPID PPIE PPIF PPIG PPIH PPIL1 PPIL2 PPIL3 PPIL4 PPM1A PPM1B PPM1E PPM1F PPM1G PPME1 PPOX PPT1 PPTC7 PPWD1 PQBP1 PRC1 PRCC PRDX1 PRDX2 PRDX3 PRDX4 PRDX5 PRDX6 PREB PRELP PREP PRKDC PRKRA PRPF3 PRPS1 PRPS2 PRRC1 PSD4 PSIP1 PSMD1 PSMD2 PSMD3 PSMD4 PSMD5 PSMD6 PSMD7 PSMD8 PSMD9 PSME1 PSME2 PSME3 PSME4 PSMF1 PSMG1 PSMG2 PSMG3 PSMG4 PSPC1 PTBP1 PTBP3 PTCD1 PTCD3 PTER PTMA PTPA PTPRC PUF60 PUM1 PUM2 PUM3 PURA PURB PUS3 PUS7 PUS7L PWP1 PWP2 PXK PYGB PYGO2 PYM1 QKI QPCTL QSOX2 QTRT2 RAB10 RAB12 RAB14 RAB18 RAB1A RAB1B RAB21 RAB24 RAB2A RAB2B RAB30 RAB35 RAB4B RAB5A RAB5B RAB5C RAB6A RAB7A RAB8A RAB8B RAB9A RABL3 RABL6 RAC1 RAC2 RACK1 RAD17 RAD18 RAD21 RAD50 RAD51 RADX RAI1 RALA RALY RAMAC RAN RAP1A RAPH1 RBBP4 RBBP5 RBBP6 RBBP7 RBBP9 RBFA RBIS RBL1 RBM10 RBM12 RBM14 RBM15 RBM19 RBM22 RBM23 RBM25 RBM26 RBM27 RBM28 RBM3 RBM33 RBM34 RBM38 RBM39 RBM4 RBM42 RBM4B RBM5 RBM6 RBM7 RBMX RBX1 RC3H1 RCC1 RCC2 RCCD1 RCL1 RCN2 RCOR1 RCOR3 RDH11 RDH13 RDH14 REEP4 REEP5 REL RELB REPS1 RER1 RERE REXO4 RFC1 RFC2 RFC3 RFC4 RFC5 RFT1 RFTN1 RFX1 RFX5 RGS10 RGS13 RGS3 RHEB RHOA RHOG RIC8A RIDA RIF1 RING1 RINT1 RIOK1 RIOK2 RIOK3 RIOX2 RIPK1 RIPK2 RMC1 RMI2 RMP64 RNF31 RNF5 RNH1 RNPS1 RO60 ROCK1 ROCK2 ROMO1 RPA1 RPA2 RPAP1 RPAP3 RPE RPF1 RPF2 RPIA RPN1 RPN2 RPP14 RPP30 RPP38 RPP40 RPRD2 RPTOR RRAGA RRAGC RRAS2 RRBP1 RRN3 RRP1 RRP12 RRP15 RRP1B RRP36 RRP7A RRP8 RRS1 RSBN1 RSF1 RSRC1 RSRC2 RSU1 RTCA RTCB RTF1 RTF2 RTN3 RTN4 RTRAF RUFY1 RUNX1 RUNX3 RWDD1 RWDD4 RXRB SAAL1 SAE1 SAFB2 SAMD1 SAP18 SAP30 SAR1A SAR1B SARM1 SARNP SART3 SASH3 SBDS SBNO1 SCAF4 SCAF8 SCFD1 SCFD2 SCLY SCO1 SCRIB SCRN1 SCRN2 SCYL1 SDE2 SDF2 SDHA SDHB SEC13 SEC62 SEC63 SEM1 SENP1 SENP2 SENP3 SENP6 SERF2 SESN2 SET SETD2 SETD3 SETD7 SETX SF3A1 SF3A2 SF3A3 SF3B1 SF3B2 SF3B3 SF3B4 SF3B5 SF3B6 SFPQ SFXN1 SFXN2 SFXN4 SGF29 SGPP1 SGTA SGTB SH2B2 SHC1 SHOC2 SHPK SHPRH SIK3 SIKE1 SIN3A SIN3B SIPA1 SIT1 SIX1 SKA1 SKA2 SKA3 SKP1 SLBP SLIRP SLK SLTM SLU7 SMAD2 SMAD4 SMAP1 SMAP2 SMC1A SMC2 SMC3 SMC4 SMC5 SMC6 SMG1 SMG5 SMG7 SMG8 SMG9 SMU1 SMYD3 SMYD4 SMYD5 SND1 SNIP1 SNRPA SNTB2 SNW1 SNX1 SNX11 SNX12 SNX15 SNX2 SNX27 SNX3 SNX30 SNX4 SNX5 SNX6 SOAT1 SON SP1 SP100 SP110 SP140 SP3 SPAG5 SPAG7 SPAST SPC24 SPC25 SPCS1 SPCS2 SPCS3 SPG21 SPG7 SPIN1 SPRY4 SRBD1 SRCAP SREK1 SRP14 SRP19 SRP54 SRP68 SRP72 SRPK1 SRPK2 SRPRA SRPRB SRRM1 SRRM2 SRRT SRSF1 SRSF2 SRSF3 SRSF4 SRSF5 SRSF6 SRSF7 SRSF9 SSNA1 SSRP1 SSU72 ST14 STAG1 STAG2 STAM2 STAP1 STAT1 STAT2 STAT3 STAT6 STAU1 STAU2 STIM1 STIM2 STIP1 STK10 STK24 STK26 STK38 STK39 STK4 STMN1 STRAP STRBP STRN STRN3 STRN4 STT3A STT3B STX12 STX16 STX17 STX18 STX4 STX5 STX6 STX7 STX8 SUGP1 SUGP2 SUMF2 SUMO1 SUMO2 SUN1 SUN2 SURF1 SURF4 SURF6 SUZ12 SYAP1 SYF2 SYK SYMPK SYNC SYNE2 SYNM SYPL1 SYVN1 SZRD1 SZT2 TAB1 TACC1 TACC3 TACO1 TADA1 TADA3 TAF1 TAF10 TAF12 TAF3 TAF4 TAF5 TAF5L TAF6 TAF7 TAF8 TANC1 TANK TAOK1 TAOK3 TAP1 TAP2 TASOR TBCA TBCB TBCC TBCD TBK1 TBL2 TBL3 TBPL1 TCEA1 TCF20 TCF25 TCL1A TDRKH TECR TEFM TELO2 TERF2 TES TEX10 TFAM TFAP4 TFB1M TFB2M TFCP2 TFDP1 TFEB TFG THADA THEM6 THOC1 THOC2 THOC3 THOC5 THOC6 THOC7 THOP1 THTPA THYN1 TIA1 TIAM1 TIFA TIGAR TIPIN TIPRL TKFC TKT TLE3 TLK1 TLK2 TLN1 TMA16 TMA7 TMCO1 TMED2 TMED3 TMED4 TMED5 TMED7 TMED8 TMED9 TMF1 TMOD2 TMOD3 TMPPE TMUB1 TMX1 TMX2 TMX3 TMX4 TNIP1 TNPO1 TNPO2 TNPO3 TOE1 TOM1 TONSL TOP1 TOP2A TOP2B TOP3A TOR1B TOR2A TOX TOX4 TPD52 TPM3 TPM4 TPMT TPP1 TPP2 TPR TPRKB TPX2 TRA2A TRA2B TRADD TRAF1 TRAF2 TRAF4 TRAM1 TRAP1 TREX1 TRIM4 TRIO TRIP4 TRIR TRNT1 TRPM7 TRPV2 TRRAP TRUB1 TRUB2 TSC1 TSC2 TSN TSNAX TSR1 TSSC4 TSTD1 TTC1 TTC27 TTC33 TTC4 TTC5 TTC9C TTF2 TTI1 TTI2 TTK TUT7 TWF1 TWF2 TXLNA TXLNG TXNL1 TYK2 TYW3 U2AF2 UAP1 UBA1 UBA3 UBA5 UBA6 UBAC2 UBAP2 UBE2A UBE2C UBE2K UBE2N UBE2O UBE2S UBE2T UBE2Z UBE3A UBE3C UBE3D UBE4A UBE4B UBFD1 UBL4A UBL5 UBL7 UBR2 UBR4 UBR5 UBR7 UBXN1 UBXN4 UBXN6 UBXN7 UCHL1 UCHL3 UCHL5 UCK2 UCKL1 UFC1 UFD1 UFL1 UFM1 UGDH UHRF2 UIMC1 UMPS UNC50 UNG UNK UQCC1 UQCC2 UQCC3 URB2 USE1 USF1 USF2 USO1 USP9X UTP11 UTP15 UTP18 UTP20 UTP23 UTP4 UTP6 UVRAG VAC14 VAMP2 VAMP3 VAMP7 VAMP8 VAPA VAPB VASP VAT1 VDAC1 VDAC2 VDAC3 VGLL4 VHL VPS11 VPS16 VPS18 VPS25 VPS28 VPS29 VPS35 VPS36 VPS39 VPS45 VPS4A VPS4B VPS51 VPS53 VPS72 VRK1 VRK2 VTA1 VTI1A VWA8 WAC WAPL WASF1 WASF2 WASL WBP11 WDCP WDFY1 WDFY4 WDHD1 WDR1 WDR11 WDR12 WDR13 WDR18 WDR26 WDR3 WDR33 WDR36 WDR37 WDR4 WDR43 WDR44 WDR46 WDR48 WDR5 WDR55 WDR59 WDR6 WDR62 WDR70 WDR73 WDR74 WDR75 WDR76 WDR82 WDR83 WDR89 WDR91 WEE1 WIPF1 WIPI2 WIZ WNK1 XAF1 XIAP XPA XPC XPO1 XPO4 XPO5 XPO6 XPO7 XPOT XRCC1 XRCC4 XRCC5 XRCC6 XRN1 XRN2 YBEY YIF1A YIPF3 YIPF4 YIPF5 YIPF6 YJU2 YKT6 YLPM1 YPEL5 YRDC ZC3H4 ZC3H8 ZFP91 ZFPL1 ZFR ZGPAT ZHX2 ZMAT2 ZMYM2 ZMYM3 ZMYM4 ZNF22 ZNF24 ZNF48 ZNRD2 ZPR1 ZW10 ZWINT ZYX ZZEF1
Column: jciinsight-9-172261-s121.xlsx-Figure_S7B-Gene_ID

Genes (21): APOL3 CD38 DTX3L FCER2 IFIH1 IFIT1 IFIT2 IFIT3 ISG15 ISG20 MX2 N4BP1 NMI OAS1 OAS2 PARP9 PML PNPT1 SP100 STAT1 STAT2
Column: jciinsight-9-172261-s121.xlsx-Figure_S7C-Gene_ID

Paper: PMC11385098
